Paper: PMC4407272 (part 5 of 7)
Gene lists read by software from the paper's tables and supplementary files (Rummagene). Names were converted to human gene symbols, whatever the organism studied; row order is not kept.

Column: elife06857s003.xlsx-BRG1_30bound_Down-List-Ensembl_gene_id
Genes (1830): A2M, A4GALT, AACS, AAK1, AARS2, AASS, ABCA4, ABCA7, ABCA8, ABCA9, ABCB10, ABCB4, ABCB8, ABCB9, ABCD1, ABL1, ABLIM3, ABTB1, ACAA2, ACACB, ACAP2, ACBD4, ACLY, ACO1, ACO2, ACOT12, ACOX3, ACP5, ACSF2, ACSF3, ACSL3, ACSL5, ACSL6, ACTN3, ACTR1B, ACTR3, ACTR6, ADAM10, ADAM11, ADAM12, ADAM23, ADAM9, ADAMTS14, ADAMTS16, ADAMTS17, ADAMTS8, ADAT1, ADCK2, ADCK5, ADCY2, ADD3, ADGRA2, ADGRB2, ADGRB3, ADGRF4, ADGRG1, ADGRG5, ADGRG6, ADHFE1, ADRA1B, ADSS2, AEBP1, AFAP1L1, AFAP1L2, AFDN, AFF3, AFG3L2, AGA, AGAP1, AGAP3, AGL, AGPAT2, AGPS, AGRN, AGXT2, AHCYL1, AHCYL2, AIM2, AK7, AKAP11, AKAP12, AKAP7, ALDH1A3, ALDH1B1, ALDH2, ALDH7A1, ALG14, AMACR, AMHR2, AMOTL1, AMZ1, AMZ2, ANGEL1, ANK2, ANKDD1A, ANKRA2, ANKRD28, ANKRD44, ANKRD45, ANKRD6, ANKRD9, ANO5, ANO9, ANTXR1, ANXA13, ANXA2, ANXA6, APC, APCDD1, APH1B, APLP2, APOD, APOLD1, APOO, APP, APPBP2, AQP2, AQP4, AQP5, AQP6, ARAP1, ARF3, ARHGAP25, ARHGAP26, ARHGAP28, ARHGAP31, ARHGAP32, ARHGAP35, ARHGAP4, ARHGAP42, ARHGEF10L, ARHGEF17, ARHGEF18, ARHGEF25, ARID1B, ARMC12, ARMC2, ARMC9, ARMH4, ARPC1B, ARPC3, ARRB1, ARRDC2, ARSA, ARSI, ASAH1, ASAP2, ASAP3, ASB9, ASH2L, ASIP, ASPH, ASPM, ATE1, ATF6, ATG16L2, ATG4C, ATM, ATOH8, ATOSA, ATP11A, ATP1A1, ATP1B1, ATP1B2, ATP2B4, ATP4A, ATP6AP1, ATP6V0A1, ATP6V0A4, ATP6V0B, ATP6V1B1, ATP6V1C1, ATP6V1E1, ATP6V1G1, ATP6V1H, ATP8B2, ATP8B3, ATRAID, ATRN, ATRNL1, ATXN1, ATXN10, AVPR2, AZIN2, B3GLCT, B3GNT7, B4GALT5, B4GALT6, B9D1, BAAT, BAIAP2, BAMBI, BBS2, BBS5, BBS9, BCAS3, BCDIN3D, BCKDK, BCL2, BCL2A1, BCOR, BDH1, BEST1, BFSP2, BHLHE41, BIN3, BIRC7, BLK, BLOC1S4, BLTP1, BLTP3A, BMP2K, BMPR2, BNC2, BNIP2, BNIP3L, BPGM, BPHL, BRCA1, BRCC3, BSG, BTBD8, BTD, BTG1, C10orf90, C12orf76, C16orf95, C19orf53, C1QTNF1, C1QTNF3, C1orf21, C20orf144, C2CD2, C2orf72, C3orf18, C5orf22, C6orf89, CA14, CABLES1, CACNA1D, CACNA1G, CACNA1H, CACNB3, CACYBP, CALML6, CALR, CAMK1G, CAMK2A, CAMK2G, CAMKK1, CAMKV, CAP2, CAPG, CAPN3, CARD14, CAT, CBFB, CBLN1, CBX4, CBX8, CC2D2B, CCDC136, CCDC138, CCDC146, CCDC15, CCDC171, CCDC184, CCDC24, CCDC28B, CCDC85C, CCDC88A, CCDC91, CCNA2, CCNB1, CCNB2, CCP110, CCR7, CCT7, CD109, CD207, CD244, CD248, CD302, CD44, CD47, CD58, CD59, CD93, CD96, CD99L2, CDC16, CDC20, CDC25B, CDC27, CDC42BPA, CDC42EP3, CDC45, CDH12, CDH3, CDH5, CDK18, CDK5R2, CDK5RAP2, CDKN2D, CDNF, CDON, CDS2, CEACAM1, CEMIP, CENPB, CENPF, CENPU, CEP131, CEP170, CEP350, CEP68, CEP97, CERCAM, CERS4, CERS6, CES5A, CFAP20DC, CFAP43, CFAP61, CFAP65, CFAP97, CFDP1, CHAC1, CHAMP1, CHD3, CHD4, CHD5, CHD6, CHGA, CHI3L2, CHID1, CHL1, CHMP3, CHPT1, CHRNA9, CHST11, CHST14, CHST9, CHSY1, CIMAP1C, CIRBP, CISD2, CISH, CIT, CITED4, CKMT2, CLASP2, CLEC2D, CLN6, CLOCK, CLTRN, CLYBL, CMIP, CNIH3, CNP, CNTLN, CNTN1, CNTRL, COBL, COL11A2, COL15A1, COL19A1, COL25A1, COL6A1, COL6A3, COMT, COPS6, COPS8, COQ2, COQ5, CORO1C, CORO2B, CORO6, COX18, CPD, CPEB1, CPEB2, CPEB3, CPNE5, CPPED1, CPQ, CPS1, CPT1A, CPT2, CPXM1, CRACD, CRB1, CREB3L4, CRELD1, CREM, CROCC, CRTAP, CRYGC, CRYL1, CSGALNACT2, CSPG4, CST2, CST3, CTBP2, CTLA4, CTNNB1, CTSB, CTSF, CTSL, CTSV, CTSZ, CTTNBP2, CUBN, CUL4B, CXXC5, CYB5D2, CYB5R1, CYFIP2, CYP27A1, D2HGDH, DAAM2, DAB2, DAPL1, DBI, DBP, DCAF12L1, DCDC1, DCPS, DCSTAMP, DCT, DCXR, DDB2, DDI2, DDOST, DDX25, DDX42, DDX60L, DEF6, DENND2A, DENND2D, DENND4C, DEPDC1, DFFA, DGKE, DGLUCY, DHPS, DHX32, DHX58, DIAPH3, DICER1, DIP2B, DIP2C, DIPK1A, DIPK1B, DIPK1C, DISC1, DISP1, DLAT, DLGAP1, DLGAP5, DMKN, DMXL1, DNA2, DNAAF11, DNAAF9, DNAJC10, DNAJC13, DNAJC28, DNAJC4, DNAJC7, DNASE2, DNER, DNM3, DNMT3A, DOCK1, DOCK10, DOCK3, DOCK7, DOK1, DPEP2, DSC2, DSC3, DSCC1, DSP, DTNB, DUSP22, DUT, DYNC1H1, DYNC2H1, DYNC2I2, DYRK1A, E2F2, E2F7, E2F8, EBF1, EBF3, ECE1, ECHS1, ECM1, EDNRB, EEA1, EEFSEC, EEIG1, EEIG2, EFEMP2, EGF, EGR2, EGR3, EHBP1, EID1, EIF2AK1, EIF3A, EIF4E3, EIF4EBP2, EIF4G3, ELAPOR2, EMC2, EN2, ENDOD1, ENDOG, ENHO, ENO2, ENPP1, EPAS1, EPB41L1, EPB41L5, EPG5, EPHA3, EPHA4, EPHB3, EPS15L1, EPS8, EPS8L3, ERBB3, ERBIN, ERC1, ERMP1, ERO1A, ERVFRD-1, ESR2, ESRRG, ESYT1, ETS1, ETV1, EXO1, EXOC2, EXOC4, EXOC6, EXOC6B, EXOC7, EXTL1, F8, FABP7, FADS2, FAF1, FAHD1, FAIM2, FAM110D, FAM117B, FAM124B, FAM151B, FAM161A, FAM163A, FAM167A, FAM167B, FAM174B, FAM180B, FAM184A, FAM20B, FAM228A, FAM234B, FAM81A, FAN1, FANCE, FAP, FASTKD2, FBLN2, FBLN7, FBXL14, FBXO32, FCGR2A, FCHO1, FCHSD1, FCRLA, FDFT1, FEM1B, FEN1, FGF12, FGFBP2, FGFR1OP2, FGFRL1, FGGY, FGR, FIBP, FIG4, FIGLA, FIS1, FKBP2, FKBP5, FKBP9, FLACC1, FLRT2, FMN1, FMNL1, FMNL2, FMOD, FN3K, FN3KRP, FNBP1L, FNDC5, FNIP2, FRAT1, FRMD4B, FRY, FSAF1, FST, FSTL1, FYB1, FYCO1, FZD6, FZD9, G6PC3, GAB3, GABRG3, GABRR2, GAGE1, GAK, GAL, GALE, GALK1, GALNT2, GALNT3, GALT, GAS7, GATA6, GBA1, GCC2, GDF11, GEM, GFM1, GGA2, GHR, GINM1, GJB1, GJC3, GK, GLB1, GLDC, GLMP, GLUD1, GMDS, GNAZ, GNG10, GNG5, GNG7, GNLY, GNPTAB, GNS, GOLGA4, GOLGA8B, GPAM, GPAT4, GPCPD1, GPD1L, GPI, GPM6A, GPM6B, GPNMB, GPR137B, GPR143, GPR146, GPR174, GPR19, GPR4, GPRC5B, GPRC5D, GPSM1, GRAMD1B, GRID2IP, GRIN1, GRK3, GRK4, GRK5, GSDME, GSN, GSTA3, GSTM4, GSTM5, GSTO1, GTF3C6, GUCY1A2, GXYLT1, GYG2, GYPC, GYS1, H1-2, H2BC4, HABP4, HACD1, HACD3, HADH, HADHA, HAGH, HAO2, HAS2, HASPIN, HAUS1, HAUS5, HBS1L, HCFC2, HDAC4, HEATR5A, HEG1, HELZ, HERC1, HERC5, HES6, HEXD, HEXIM1, HEXIM2, HIBCH, HIF3A, HINT3, HIPK2, HJURP, HK1, HLA-A, HLA-B, HLA-C, HLA-G, HMCN1, HMGB1, HMGCL, HMGCR, HOGA1, HOMER3, HP1BP3, HPCAL1, HPD, HPGD, HPS3, HPS6, HRC, HSD17B12, HSD17B14, HSD3B2, HSF4, HSPA12A, HSPB2, HSPB7, HTR1F, HTR2B, HTRA2, HYLS1, HYOU1, IDH1, IDI1, IFI16, IFI6, IFIT1, IFIT5, IFITM2, IFITM3, IFNAR1, IFT56, IFT57, IFT70A, IFT70B, IFT81, IFT88, IGDCC4, IGF1R, IGF2BP3, IGF2R, IGFBP2, IGFBP5, IGSF11, IGSF3, IGSF8, IL11RA, IL17D, IL1RAP, IL6R, ILKAP, INCENP, INPP5F, INSIG1, IQCK, IQUB, IREB2, IRF2, IRF2BP1, IRF4, ISG20, ISM1, ISYNA1, ITGA11, ITGA6, ITGA7, ITGA9, ITM2B, ITPK1, ITPKB, ITPR2, ITSN2, IVNS1ABP, JAG1, JAK1, JAK3, JAKMIP2, JKAMP, JUP, KANK1, KCNA2, KCNAB2, KCNC4, KCNH3, KCNH5, KCNIP3, KCNJ10, KCNJ13, KCNK2, KCNQ5, KCNU1, KCTD3, KIAA0319L, KIAA1549, KIAA1549L, KIF11, KIF13B, KIF14, KIF16B, KIF18A, KIF1A, KIF20B, KIF21B, KIF22, KIF23, KIF2A, KIF3B, KIF3C, KIF4B, KIFC1, KLF15, KLHL26, KLHL38, KLHL41, KLHL6, KLHL7, KNL1, KPNA5, KRABD3, KREMEN1, KREMEN2, KRT79, KSR1, KTN1, KYAT3, KYNU, LAMA1, LAMA3, LAMB1, LAMC1, LAMP2, LAMTOR2, LAPTM5, LARGE1, LBH, LCA5, LCN1, LCN12, LCP2, LDB1, LDHD, LDLR, LDLRAD3, LGALS1, LIAT1, LIG1, LIMCH1, LIMS1, LIMS2, LINGO1, LIPG, LIPT2, LITAF, LMF1, LMLN, LMNTD2, LONP2, LONRF1, LPAR6, LPIN1, LRCH1, LRIG1, LRP12, LRP6, LRP8, LRPAP1, LRRC14B, LRRC4B, LRRC73, LRRC75A, LRRC8C, LRRC8D, LRRFIP1, LRRN4CL, LSAMP, LTBP1, LUC7L2, LURAP1, LUZP1, LYST, LZTS1, M1AP, MACROD2, MAD2L1BP, MAEA, MAFB, MAML3, MAMSTR, MAN1A2, MANF, MAP1B, MAP3K12, MAP3K4, MAP6, MAP7, MAPK10, MAPK3, MAPK8, MARCHF6, MARCHF7, MASP1, MAST1, MATN2, MBOAT1, MBP, MC1R, MCAM, MCCC1, MCF2L, MCF2L2, MCHR1, MCM3, MCOLN1, MCTP1, MCTS1, MDGA1, MDGA2, MDH1, ME1, ME2, MEAK7, MEGF6, MEGF8, MEGF9, MEI1, MEIS2, MEIS3, MELTF, MERTK, MESD, MET, METTL9, MFAP3L, MFSD11, MGAT5B, MGLL, MIB1, MICAL1, MICAL2, MICALL2, MICOS10, MICU1, MICU3, MIGA1, MINPP1, MIS18BP1, MITF, MLANA, MLEC, MLH3, MLPH, MMAB, MME, MMEL1, MMP14, MMP16, MNMIP1, MOCOS, MOCS3, MOXD1, MPND, MPP1, MPRIP, MPZ, MRPL28, MRPL35, MRPL44, MRPS28, MRPS7, MS4A15, MS4A8, MSI1, MSRB1, MSRB2, MTA3, MTDH, MTHFD1, MTMR1, MTMR6, MTSS2, MTX1, MX1, MX2, MXRA7, MYBPHL, MYEF2, MYH10, MYLK3, MYLK4, MYO10, MYO16, MYO18A, MYO1B, MYO1D, MYO1E, MYO5A, MYRF, MYT1, NAB1, NAGLU, NAGS, NARF, NARS2, NAT16, NAT8, NAV1, NAV2, NCALD, NCAM2, NCAPH, NCCRP1, NCKAP5, NCOA1, NDUFB11, NDUFV3, NEK2, NEMP2, NES, NEUROG2, NF1, NFATC4, NFIA, NFIB, NHERF2, NHSL1, NHSL3, NIN, NINL, NIPBL, NIPSNAP1, NIPSNAP2, NKX1-2, NLGN1, NMNAT2, NNT, NOTUM, NOX4, NPC2, NPHP4, NR1D2, NR3C2, NR4A3, NRG2, NRG3, NRM, NRN1, NRP2, NRROS, NRXN2, NSG1, NSMCE2, NSRP1, NT5DC1, NT5M, NTN1, NTN5, NUCKS1, NUCLEOLIN, NUDT9, NXPE3, OAF, OASL, OBSCN, OCA2, OCEL1, OGDH, OLFML2B, OLIG1, OMG, ONECUT1, OPA1, OPLAH, OPN5, OR7A5, OR7C1, ORAI3, OSBPL1A, OSBPL9, OSCP1, OSGEPL1, OSTM1, P2RX4, P2RX7, P3H3, P4HA3, PACSIN2, PADI3, PANK4, PANX1, PAPOLA, PAPSS1, PAQR4, PAQR8, PARP1, PARP10, PARVA, PARVB, PAXX, PBK, PBRM1, PBXIP1, PCBP1, PCCA, PCCB, PCDHGC5, PCIF1, PCSK4, PCSK6, PCSK9, PCTP, PCYOX1L, PCYT2, PDE2A, PDE3A, PDE4B, PDE4D, PDE4DIP, PDE6D, PDE9A, PDF, PDIA6, PDIK1L, PDK4, PDZD7, PEBP4, PEPD, PER3, PERM1, PEX11B, PEX12, PFKP, PGAP3, PGF, PGM1, PGP, PHC1, PHF10, PHF14, PHF7, PHGDH, PHOSPHO1, PHTF1, PHTF2, PI15, PI4K2A, PICALM, PIEZO2, PIF1, PIGK, PIGT, PIGZ, PIK3CA, PIK3CB, PIK3CD, PIK3R3, PIP4K2A, PIP4P2, PIP5K1A, PIP5K1B, PIR, PKD2, PKLR, PKN2, PKNOX1, PLA2G6, PLAAT4, PLBD2, PLCD1, PLCG1, PLD1, PLD4, PLEC, PLEKHA2, PLEKHA4, PLEKHA5, PLEKHA6, PLEKHG1, PLEKHG5, PLEKHH1, PLEKHH3, PLEKHO1, PLEKHO2, PLK4, PLOD2, PLP1, PLSCR1, PLTP, PLXNA2, PLXNB1, PLXNB3, PLXNC1, PMM1, PNKP, PNLIPRP3, PNPLA3, PNPLA8, PODN, POLQ, PON2, POPDC3, POU3F2, PPARA, PPARD, PPARGC1A, PPAT, PPEF1, PPFIA1, PPFIBP2, PPIB, PPM1L, PPP1CA, PPP1R12A, PPP1R1B, PPP1R3B, PPP1R3F, PPP2R3C, PPY, PRAF2, PRCD, PRDM11, PRDX3, PRELP, PRF1, PRIM1, PRIMA1, PRKACB, PRKAR2B, PRKCB, PRKCD, PRKCE, PRODH, PROS1, PRPF40B, PRPH, PRPSAP1, PRR11, PRRT2, PRUNE2, PRXL2A, PRXL2B, PSAP, PSD2, PSEN2, PSIP1, PSRC1, PTGDS, PTGES, PTK7, PTPMT1, PTPN1, PTPN11, PTPN13, PTPRU, PTTG1IP, PURA, PURB, PVALEF, PWWP3A, PXK, PYGL, PYROXD2, PYY, QDPR, QPCT, QTMAN, RAB11FIP3, RAB17, RAB20, RAB27A, RAB32, RAB40B, RAB5B, RAB6B, RAB7A, RABGAP1L, RAC2, RAD51AP1, RAD51B, RAD54L, RAET1G, RALB, RANBP9, RAP1GAP, RAP2A, RAPGEF1, RARB, RASA2, RASD2, RASEF, RASGRF1, RASGRP2, RASSF2, RBBP7, RBL1, RBL2, RBM44, RCBTB2, RCN2, RDH11, RDX, RECK, REPS2, RETREG2, REV3L, RFC1, RFLNB, RFPL2, RFX3, RFX4, RFX8, RGL4, RGS10, RGS12, RGS14, RGS17, RGS20, RGS7, RHEBL1, RHOBTB2, RHOJ, RHOQ, RIMS3, RIMS4, RIPK4, RLBP1, RMDN2, RMI2, RNASE1, RNASEK, RNASEL, RNASET2, RNF13, RNF130, RNF144A, RNF157, RNF213, RNF223, RNF39, ROBO1, ROBO2, ROGDI, ROPN1B, RPA1, RPL10A, RPL3, RPN2, RPS6KA1, RPS6KA2, RPS6KA5, RPS6KC1, RRBP1, RRP36, RTF1, RTKN, RTN4R, RTN4RL1, RTTN, RUBCNL, RXYLT1, S100A13, S100A16, S100B, S1PR4, SACM1L, SACS, SAPCD2, SARM1, SASH1, SCAF8, SCAMP1, SCAPER, SCARB1, SCARF2, SCCPDH, SCD, SCD5, SCG2, SCMH1, SCRN2, SDC3, SDCBP, SDCBP2, SDHB, SEC14L1, SEC63, SELENBP1, SELPLG, SEMA4C, SEMA6A, SEMA6D, SEMA7A, SERINC2, SERPINE2, SERPINE3, SESTD1, SETBP1, SEZ6, SFI1, SFMBT1, SFRP1, SFTPC, SGCD, SGK3, SGSM2, SGTB, SH2D1B, SH2D3C, SH2D6, SH3BP5, SH3PXD2A, SH3PXD2B, SH3TC1, SHANK3, SHC3, SHCBP1, SHFL, SHH, SHISA4, SHROOM1, SHROOM2, SHROOM3, SHROOM4, SHTN1, SIAE, SIGLEC1, SIGLEC9, SIL1, SIPA1, SIPA1L2, SIRPA, SLAIN1, SLAMF1, SLAMF8, SLC12A5, SLC12A7, SLC12A9, SLC16A10, SLC16A7, SLC18B1, SLC19A2, SLC1A4, SLC23A2, SLC24A5, SLC25A1, SLC25A13, SLC25A29, SLC25A35, SLC26A1, SLC26A11, SLC26A2, SLC27A1, SLC29A2, SLC29A4, SLC2A10, SLC2A13, SLC2A4, SLC30A3, SLC31A1, SLC33A2, SLC35E4, SLC37A2, SLC38A6, SLC39A11, SLC39A14, SLC39A6, SLC43A3, SLC44A1, SLC45A2, SLC47A1, SLC49A4, SLC5A10, SLC5A4, SLC67A1, SLC6A12, SLC6A15, SLC6A17, SLC7A2, SLC8A1, SLCO2B1, SLCO5A1, SLTM, SMARCAL1, SMC2, SMC4, SMDT1, SMIM14, SMIM19, SMIM24, SMPD2, SMPDL3B, SMYD3, SNAI2, SNCA, SNTA1, SNUPN, SNX21, SNX25, SNX4, SNX6, SOAT1, SOD3, SORT1, SOX10, SOX6, SPARC, SPATA13, SPATA20, SPATC1, SPC25, SPECC1, SPIRE1, SPMIP4, SPON2, SPOP, SPP1, SPPL2A, SPSB1, SPTAN1, SPTBN1, SRBD1, SREBF1, SSPN, SSR4, ST3GAL1, ST3GAL2, ST3GAL4, ST3GAL5, ST6GAL1, ST6GALNAC1, ST6GALNAC2, ST6GALNAC3, ST8SIA1, STAM, STARD10, STARD13, STARD5, STAT1, STAT5A, STAT5B, STK32A, STK39, STKLD1, STON1, STOX1, STRADB, STT3B, STUB1, STUM, STX11, STX7, STXBP1, STXBP5, STXBP6, SUCLG2, SULT1C2, SUMF1, SUPT16H, SWAP70, SYAP1, SYNE2, SYNJ1, SYT11, SYT17, SYT5, SYTL2, TACC1, TAF1B, TAMALIN, TANC1, TAOK3, TAP1, TARS3, TBC1D1, TBC1D14, TBC1D2, TBC1D2B, TBC1D5, TBCD, TBCEL, TBCK, TCF25, TCFL5, TCN1, TCN2, TCP11, TDRD7, TECPR2, TECR, TEF, TENT5C, TET1, TEX30, TF, TFEB, TGFB2, TGFBR1, TGFBR2, TGFBR3, THEMIS2, THPO, TIMP3, TKT, TKTL1, TLCD4, TLE1, TLE2, TLE6, TLK1, TLR1, TM4SF1, TMC1, TMCC2, TMCC3, TMED10, TMEFF1, TMEM101, TMEM107, TMEM117, TMEM135, TMEM169, TMEM170B, TMEM178A, TMEM181, TMEM204, TMEM234, TMEM245, TMEM255A, TMEM268, TMEM37, TMEM51, TMEM52, TMEM63C, TMEM86A, TMEM8B, TMEM97, TMOD1, TMT1A, TMX1, TMX4, TNFAIP3, TNFAIP8, TNFRSF14, TNFRSF19, TNFRSF1B, TNFSF4, TNK2, TNS2, TOB1, TOGARAM1, TOP1, TOP1MT, TOP2A, TOP2B, TP53, TP53BP2, TP53INP2, TPCN2, TPGS1, TPM2, TPP1, TPPP, TPX2, TRAK2, TRAPPC13, TRIB2, TRIM24, TRIM32, TRIM62, TRIM63, TRIM66, TRIO, TRIP6, TRMT9B, TRPM1, TRPM3, TRPT1, TRPV2, TRUB2, TSNAXIP1, TSPAN10, TSPAN3, TSPAN6, TSPAN7, TTC16, TTC23L, TTC3, TTC39B, TTC7B, TTC8, TTLL1, TTYH2, TUBB2A, TUBB2B, TUBB4A, TYMS, TYR, TYRO3, TYRP1, UACA, UBA2, UBA7, UBB, UBE2S, UBE2U, UBE2V2, UBR2, UBR4, UBR5, UEVLD, ULBP3, UQCRC2, USP1, USP13, USP32, USP35, USP48, USP6NL, UVSSA, UXS1, VAMP3, VAPA, VAT1, VAV3, VCL, VDAC1, VEPH1, VEZT, VGF, VGLL4, VLDLR, VPS11, VPS13A, VPS13C, VPS26C, VPS35L, VPS41, VPS50, VPS54, VWA1, VWA2, WAS, WASF1, WASHC5, WDR26, WDR91, WFDC1, WIPF1, WIPF3, WIPI1, WNT5A, WWTR1, XPNPEP1, XRCC1, XRCC5, XRN1, XXYLT1, XYLT1, YBX2, YWHAH, YWHAQ, ZAP70, ZBTB22, ZBTB37, ZBTB8A, ZC3H12C, ZC3H6, ZCCHC24, ZCCHC9, ZCRB1, ZDBF2, ZDHHC13, ZDHHC20, ZDHHC4, ZFP36L1, ZFPM1, ZFYVE16, ZFYVE28, ZFYVE9, ZHX2, ZHX3, ZMIZ1, ZMYM3, ZNF106, ZNF318, ZNF365, ZNF366, ZNF438, ZNF48, ZNF518B, ZNF536, ZNF618, ZNF629, ZNF648, ZNF704, ZNF749, ZNF837, ZPLD1

Column: elife06857s003.xlsx-BRG1_30bound_Down-List-Gene_name
Genes (1843): A2M, A4GALT, AACS, AAK1, AARS2, AASS, ABCA4, ABCA7, ABCA8, ABCA9, ABCB10, ABCB4, ABCB8, ABCB9, ABCD1, ABL1, ABLIM3, ABTB1, ACAA2, ACACB, ACAP2, ACBD4, ACLY, ACO1, ACO2, ACOT12, ACOX3, ACP5, ACSF2, ACSF3, ACSL3, ACSL5, ACSL6, ACTN3, ACTR1B, ACTR3, ACTR6, ADAM10, ADAM11, ADAM12, ADAM23, ADAM9, ADAMTS14, ADAMTS16, ADAMTS17, ADAMTS8, ADAT1, ADCK2, ADCK5, ADCY2, ADD3, ADGRA2, ADGRB2, ADGRB3, ADGRF4, ADGRG1, ADGRG5, ADGRG6, ADHFE1, ADRA1B, ADSS2, AEBP1, AFAP1L1, AFAP1L2, AFDN, AFF3, AFG3L2, AGA, AGAP1, AGAP3, AGBL1, AGL, AGPAT2, AGPS, AGRN, AGXT2, AHCYL1, AHCYL2, AIM2, AK7, AKAP11, AKAP12, AKAP7, ALDH1A3, ALDH1B1, ALDH2, ALDH7A1, ALG14, AMACR, AMHR2, AMOTL1, AMZ1, AMZ2, ANGEL1, ANK2, ANKDD1A, ANKRA2, ANKRD28, ANKRD44, ANKRD45, ANKRD6, ANKRD9, ANO5, ANO9, ANTXR1, ANXA13, ANXA2, ANXA6, APC, APCDD1, APH1B, APLP2, APOD, APOLD1, APOO, APP, APPBP2, AQP2, AQP4, AQP5, AQP6, ARAP1, ARF3, ARHGAP23, ARHGAP25, ARHGAP26, ARHGAP28, ARHGAP31, ARHGAP32, ARHGAP35, ARHGAP4, ARHGAP42, ARHGEF10L, ARHGEF17, ARHGEF18, ARHGEF25, ARID1B, ARMC12, ARMC2, ARMC9, ARMH4, ARPC1B, ARPC3, ARRB1, ARRDC2, ARSA, ARSI, ASAH1, ASAP2, ASAP3, ASB9, ASH2L, ASIP, ASPH, ASPM, ATE1, ATF6, ATG16L2, ATG4C, ATM, ATOH8, ATOSA, ATP11A, ATP1A1, ATP1B1, ATP1B2, ATP2B4, ATP4A, ATP6AP1, ATP6V0A1, ATP6V0A4, ATP6V0B, ATP6V1B1, ATP6V1C1, ATP6V1E1, ATP6V1G1, ATP6V1H, ATP8B2, ATP8B3, ATRAID, ATRN, ATRNL1, ATXN1, ATXN10, AVPR2, B3GLCT, B3GNT7, B4GALT5, B4GALT6, B9D1, BAAT, BAIAP2, BAMBI, BBS2, BBS5, BBS9, BCAS3, BCDIN3D, BCKDK, BCL2, BCL2A1, BCOR, BDH1, BEST1, BFSP2, BHLHE41, BIN3, BIRC7, BLK, BLOC1S4, BLTP1, BLTP3A, BMP2K, BMPR2, BNC2, BNIP2, BNIP3L, BPGM, BPHL, BRCA1, BRCC3, BSG, BTBD8, BTD, BTG1, C10orf90, C12orf76, C16orf95, C19orf53, C1QTNF1, C1QTNF3, C1orf21, C20orf144, C2CD2, C2orf72, C3orf18, C5orf22, C6orf89, CA14, CABLES1, CACNA1D, CACNA1G, CACNA1H, CACNB3, CACYBP, CALML6, CALR, CAMK1G, CAMK2A, CAMK2G, CAMKK1, CAMKV, CAP2, CAPG, CAPN3, CARD14, CAT, CBFB, CBLN1, CBX4, CBX8, CC2D2B, CCDC136, CCDC138, CCDC146, CCDC15, CCDC171, CCDC184, CCDC24, CCDC28B, CCDC85C, CCDC88A, CCDC91, CCNA2, CCNB1, CCNB2, CCP110, CCR7, CCT7, CD109, CD207, CD244, CD248, CD302, CD44, CD47, CD58, CD59, CD93, CD96, CD99L2, CDC16, CDC20, CDC25B, CDC27, CDC42BPA, CDC42EP3, CDC45, CDH12, CDH3, CDH5, CDK18, CDK5R2, CDK5RAP2, CDKN2D, CDNF, CDON, CDS2, CEACAM1, CEMIP, CENPB, CENPF, CENPU, CEP170, CEP350, CEP68, CEP97, CERCAM, CERS4, CERS6, CES5A, CFAP20DC, CFAP43, CFAP61, CFAP65, CFAP97, CFDP1, CHAC1, CHAMP1, CHD3, CHD4, CHD5, CHD6, CHGA, CHI3L2, CHID1, CHL1, CHMP3, CHPT1, CHRNA9, CHST11, CHST14, CHST9, CHSY1, CIMAP1C, CIRBP, CISD2, CISH, CIT, CITED4, CKMT2, CLASP2, CLEC2D, CLN6, CLOCK, CLTRN, CLYBL, CMIP, CNIH3, CNP, CNTLN, CNTN1, CNTRL, COBL, COL11A2, COL15A1, COL19A1, COL25A1, COL6A1, COL6A3, COMT, COPS6, COPS8, COQ2, COQ5, CORO1C, CORO2B, CORO6, COX18, CPD, CPEB1, CPEB2, CPEB3, CPNE5, CPPED1, CPQ, CPS1, CPT1A, CPT2, CPXM1, CRACD, CRB1, CREB3L4, CRELD1, CREM, CROCC, CRTAP, CRYGC, CRYL1, CSGALNACT2, CSPG4, CST2, CST3, CTBP2, CTLA4, CTNNB1, CTSB, CTSF, CTSL, CTSV, CTSZ, CTTNBP2, CUBN, CUL4B, CXXC5, CYB5D2, CYB5R1, CYFIP2, CYP27A1, D2HGDH, DAAM2, DAB2, DAPL1, DBI, DBP, DCAF12L1, DCDC1, DCPS, DCSTAMP, DCT, DCXR, DDB2, DDI2, DDOST, DDX25, DDX42, DDX60L, DEF6, DENND2A, DENND2D, DENND4C, DEPDC1, DFFA, DGKE, DGLUCY, DHPS, DHX32, DHX58, DIAPH3, DICER1, DIP2B, DIP2C, DIPK1A, DIPK1B, DIPK1C, DISC1, DISP1, DLAT, DLGAP1, DLGAP5, DMKN, DMXL1, DNA2, DNAAF11, DNAAF9, DNAJC10, DNAJC13, DNAJC28, DNAJC4, DNAJC7, DNASE2, DNER, DNM3, DNMT3A, DOCK1, DOCK10, DOCK3, DOCK7, DOK1, DPEP2, DSC2, DSC3, DSCC1, DSP, DTNB, DUSP22, DUT, DYNC1H1, DYNC2H1, DYNC2I2, DYRK1A, E2F2, E2F7, E2F8, EBF1, EBF3, ECE1, ECHS1, ECM1, EDNRB, EEA1, EEFSEC, EEIG1, EEIG2, EFEMP2, EGF, EGR2, EGR3, EHBP1, EID1, EIF2AK1, EIF3A, EIF4E3, EIF4EBP2, EIF4G3, ELAPOR2, EMC2, EN2, ENDOD1, ENDOG, ENHO, ENO2, ENPP1, EPAS1, EPB41L1, EPB41L5, EPG5, EPHA3, EPHA4, EPHB3, EPS15L1, EPS8, EPS8L3, ERBB3, ERBIN, ERC1, ERMP1, ERO1A, ERVFRD-1, ESR2, ESRRG, ESYT1, ETS1, ETV1, EXO1, EXOC2, EXOC4, EXOC6, EXOC6B, EXOC7, EXTL1, F8, FABP7, FADS2, FAF1, FAHD1, FAIM2, FAM110D, FAM117B, FAM124B, FAM151B, FAM161A, FAM163A, FAM167A, FAM167B, FAM174B, FAM180B, FAM184A, FAM20B, FAM228A, FAM234B, FAM81A, FAN1, FANCE, FAP, FASTKD2, FBLN2, FBLN7, FBXL14, FBXO32, FCGR2A, FCGR2C, FCHO1, FCHSD1, FCRLA, FDFT1, FEM1B, FEN1, FGF12, FGFBP2, FGFR1OP2, FGFRL1, FGGY, FGR, FIBP, FIG4, FIGLA, FIS1, FKBP2, FKBP5, FKBP9, FLACC1, FLRT2, FMN1, FMNL1, FMNL2, FMOD, FN3K, FN3KRP, FNBP1L, FNDC5, FNIP2, FRAT1, FRMD4B, FRY, FSAF1, FST, FSTL1, FYB1, FYCO1, FZD6, FZD9, G6PC3, GAB3, GABRG3, GABRR2, GAGE1, GAK, GAL, GALE, GALK1, GALNT2, GALNT3, GALT, GAS7, GATA6, GBA1, GCC2, GDF11, GEM, GFM1, GGA2, GHR, GINM1, GJB1, GJC3, GK, GLB1, GLDC, GLMP, GLUD1, GMDS, GNAZ, GNG10, GNG5, GNG7, GNLY, GNPTAB, GNS, GOLGA4, GOLGA8B, GPAM, GPAT4, GPCPD1, GPD1L, GPI, GPM6A, GPM6B, GPNMB, GPR137B, GPR143, GPR146, GPR174, GPR19, GPR4, GPRC5B, GPRC5D, GPSM1, GRAMD1B, GRID2IP, GRIN1, GRIN2B, GRK3, GRK4, GRK5, GSDME, GSN, GSTA3, GSTM4, GSTM5, GSTO1, GTF3C6, GUCY1A2, GXYLT1, GYG2, GYPC, GYS1, H1-2, HABP4, HACD1, HACD3, HADH, HADHA, HAGH, HAO2, HAS2, HASPIN, HAUS1, HAUS5, HBS1L, HCFC2, HDAC4, HEATR5A, HEG1, HELZ, HERC1, HERC5, HES6, HEXD, HEXIM1, HEXIM2, HFE, HIBCH, HIF3A, HINT3, HIPK2, HJURP, HK1, HLA-A, HLA-B, HLA-C, HLA-G, HMCN1, HMGB1, HMGCL, HMGCR, HOGA1, HOMER3, HP1BP3, HPCAL1, HPD, HPGD, HPS3, HPS6, HRC, HSD17B12, HSD17B14, HSD3B2, HSF4, HSPA12A, HSPB2, HSPB7, HTR1F, HTR2B, HTRA2, HYLS1, HYOU1, IDH1, IDI1, IFI16, IFI6, IFIT1, IFIT5, IFITM2, IFITM3, IFNAR1, IFT56, IFT57, IFT70A, IFT81, IFT88, IGDCC4, IGF1R, IGF2BP3, IGF2R, IGFBP2, IGFBP5, IGSF11, IGSF3, IGSF8, IKBKE, IL11RA, IL17D, IL1RAP, IL6R, ILKAP, INCENP, INPP5F, INSIG1, IQCK, IQUB, IREB2, IRF2, IRF2BP1, IRF4, ISG20, ISM1, ISYNA1, ITGA11, ITGA6, ITGA7, ITGA9, ITM2B, ITPK1, ITPKB, ITPR2, ITSN2, IVNS1ABP, JAG1, JAK1, JAK3, JAKMIP2, JKAMP, JUP, KANK1, KCNA2, KCNAB2, KCNC4, KCNH3, KCNH5, KCNIP3, KCNJ10, KCNJ13, KCNK2, KCNQ5, KCNU1, KCTD3, KIAA0319L, KIAA1549, KIAA1549L, KIF11, KIF13B, KIF14, KIF16B, KIF18A, KIF1A, KIF20B, KIF21B, KIF22, KIF23, KIF2A, KIF3B, KIF3C, KIF4B, KIFC1, KLF14, KLF15, KLHL23, KLHL26, KLHL38, KLHL41, KLHL6, KLHL7, KNL1, KPNA5, KRABD3, KREMEN1, KREMEN2, KRT79, KSR1, KTN1, KYAT3, KYNU, LAMA1, LAMA3, LAMB1, LAMC1, LAMP2, LAMTOR2, LAPTM5, LARGE1, LBH, LCA5, LCN1, LCN12, LCOR, LCP2, LDB1, LDHD, LDLR, LDLRAD3, LGALS1, LIAT1, LIG1, LIMCH1, LIMS1, LIMS2, LINGO1, LIPG, LIPT2, LITAF, LMF1, LMLN, LMNTD2, LONP2, LONRF1, LPAR6, LPIN1, LRCH1, LRIG1, LRP12, LRP6, LRP8, LRPAP1, LRRC14B, LRRC4B, LRRC73, LRRC75A, LRRC8C, LRRC8D, LRRFIP1, LRRN4CL, LSAMP, LTBP1, LUC7L2, LURAP1, LUZP1, LYST, LZTS1, M1AP, MACROD2, MAD2L1BP, MAEA, MAFB, MAML3, MAMSTR, MAN1A2, MANF, MAP1B, MAP3K12, MAP3K4, MAP6, MAP7, MAPK10, MAPK3, MAPK8, MARCHF6, MARCHF7, MASP1, MAST1, MATN2, MBOAT1, MBP, MC1R, MCAM, MCCC1, MCF2L, MCF2L2, MCHR1, MCM3, MCOLN1, MCTP1, MCTS1, MDGA1, MDGA2, MDH1, ME1, ME2, MEAK7, MEGF6, MEGF8, MEGF9, MEI1, MEIS2, MEIS3, MELTF, MERTK, MESD, MET, METTL9, MFAP3L, MFSD11, MGAT5B, MGLL, MIB1, MICAL1, MICAL2, MICALL2, MICOS10, MICU1, MICU3, MIGA1, MINPP1, MIS18BP1, MITF, MLANA, MLEC, MLH3, MLPH, MMAB, MME, MMEL1, MMP14, MMP16, MNMIP1, MOCOS, MOCS3, MOXD1, MPND, MPP1, MPRIP, MPZ, MRPL28, MRPL35, MRPL44, MRPS28, MRPS7, MS4A15, MS4A8, MSI1, MSRB1, MSRB2, MTA3, MTDH, MTHFD1, MTMR1, MTMR6, MTSS2, MTX1, MX1, MX2, MXRA7, MYBPHL, MYEF2, MYH10, MYLK3, MYLK4, MYO10, MYO16, MYO18A, MYO1B, MYO1D, MYO1E, MYO5A, MYRF, MYT1, NAB1, NAGLU, NAGS, NARF, NARS2, NAT16, NAT8, NAV1, NAV2, NBL1, NCALD, NCAM2, NCAPH, NCCRP1, NCKAP5, NCOA1, NDUFB11, NDUFV3, NEK2, NEMP2, NES, NEUROG2, NF1, NFATC4, NFIA, NFIB, NHERF2, NHSL1, NHSL3, NIN, NINL, NIPBL, NIPSNAP1, NIPSNAP2, NKX1-2, NLGN1, NMNAT2, NNT, NOTUM, NOX4, NOX5, NPC2, NPEPL1, NPHP4, NR1D2, NR3C2, NR4A3, NRG2, NRG3, NRM, NRN1, NRP2, NRROS, NRXN2, NSG1, NSMCE2, NSRP1, NT5DC1, NT5M, NTN1, NTN5, NUCKS1, NUCLEOLIN, NUDT9, NXPE3, OAF, OASL, OBSCN, OCA2, OCEL1, OGDH, OLFML2B, OLIG1, OMG, ONECUT1, OPA1, OPLAH, OPN5, OR7A5, OR7C1, ORAI3, OSBPL1A, OSBPL9, OSCP1, OSGEPL1, OSTM1, P2RX4, P2RX7, P3H3, P4HA3, PACSIN2, PADI3, PADI6, PALM2AKAP2, PANK4, PANX1, PAPOLA, PAPSS1, PAQR4, PAQR8, PARP1, PARP10, PARVA, PARVB, PAXX, PBK, PBRM1, PBXIP1, PCBP1, PCCA, PCCB, PCDHGC5, PCIF1, PCSK4, PCSK6, PCSK9, PCTP, PCYOX1L, PCYT2, PDE10A, PDE2A, PDE3A, PDE4B, PDE4D, PDE4DIP, PDE6D, PDE9A, PDF, PDIA6, PDIK1L, PDK4, PDZD7, PEBP4, PEPD, PER3, PERM1, PEX11B, PEX12, PFKP, PGAP3, PGF, PGM1, PGP, PHC1, PHF10, PHF14, PHF7, PHGDH, PHOSPHO1, PHTF1, PHTF2, PI15, PI4K2A, PICALM, PIEZO2, PIF1, PIGK, PIGT, PIGZ, PIK3CA, PIK3CB, PIK3CD, PIK3R3, PIK3R6, PIP4K2A, PIP4P2, PIP5K1A, PIP5K1B, PIR, PKD2, PKLR, PKN2, PKNOX1, PLA2G6, PLAAT4, PLBD2, PLCD1, PLCG1, PLD1, PLD4, PLEC, PLEKHA2, PLEKHA4, PLEKHA5, PLEKHA6, PLEKHG1, PLEKHG5, PLEKHH1, PLEKHH3, PLEKHO1, PLEKHO2, PLK4, PLOD2, PLP1, PLSCR1, PLTP, PLXNA2, PLXNB1, PLXNB3, PLXNC1, PMM1, PNKP, PNLIPRP3, PNPLA3, PNPLA8, PODN, POLQ, PON2, POPDC3, POU3F2, PPARA, PPARD, PPARGC1A, PPAT, PPEF1, PPFIA1, PPFIBP2, PPIB, PPM1L, PPP1CA, PPP1R12A, PPP1R1B, PPP1R3B, PPP1R3F, PPP2R3C, PPY, PRAF2, PRCD, PRDM11, PRDX3, PRELP, PRF1, PRIM1, PRIMA1, PRKACB, PRKAR2B, PRKCB, PRKCD, PRKCE, PRODH, PROS1, PRPF40B, PRPH, PRPSAP1, PRR11, PRRT2, PRUNE2, PRXL2A, PRXL2B, PSAP, PSD2, PSEN2, PSIP1, PSRC1, PTGDS, PTGES, PTK7, PTPMT1, PTPN1, PTPN11, PTPN13, PTPRU, PTTG1IP, PURA, PURB, PVALEF, PXK, PYGL, PYROXD2, PYY, QDPR, QPCT, QTMAN, RAB11FIP3, RAB17, RAB20, RAB27A, RAB32, RAB40B, RAB5B, RAB6B, RAB7A, RABGAP1L, RAC2, RAD51AP1, RAD51B, RAD54L, RAET1G, RALB, RANBP9, RAP1GAP, RAP2A, RAPGEF1, RARB, RASA2, RASD2, RASEF, RASGRF1, RASGRP2, RASSF2, RBBP7, RBL1, RBL2, RBM44, RCBTB2, RCN2, RDH11, RDX, RECK, REPS2, RETREG2, REV3L, RFC1, RFLNB, RFPL2, RFX3, RFX4, RFX8, RGL4, RGS10, RGS12, RGS14, RGS17, RGS20, RGS7, RHEBL1, RHOBTB2, RHOJ, RHOQ, RIMS3, RIMS4, RIPK4, RLBP1, RMDN2, RMI2, RNASE1, RNASEK, RNASEL, RNASET2, RNF13, RNF130, RNF144A, RNF157, RNF213, RNF223, RNF39, ROBO1, ROBO2, ROGDI, ROPN1B, RPA1, RPL10A, RPL3, RPN2, RPS6KA1, RPS6KA2, RPS6KA5, RPS6KC1, RRBP1, RRP36, RTF1, RTKN, RTN4R, RTN4RL1, RTTN, RUBCNL, RXYLT1, S100A13, S100A16, S100B, S1PR4, SACM1L, SACS, SAPCD2, SARM1, SASH1, SCAF8, SCAMP1, SCAPER, SCARB1, SCARF2, SCCPDH, SCD, SCD5, SCG2, SCMH1, SCRN2, SDC3, SDCBP, SDCBP2, SDHB, SEC14L1, SEC63, SELENBP1, SELPLG, SEMA4C, SEMA6A, SEMA6D, SEMA7A, SERINC2, SERPINE2, SERPINE3, SESTD1, SETBP1, SEZ6, SFI1, SFMBT1, SFRP1, SFTPC, SGCD, SGK3, SGSM2, SGTB, SH2D1B, SH2D3C, SH2D6, SH3BP5, SH3PXD2A, SH3PXD2B, SH3TC1, SHANK3, SHC3, SHCBP1, SHFL, SHH, SHISA4, SHROOM1, SHROOM2, SHROOM3, SHROOM4, SHTN1, SIAE, SIGLEC1, SIGLEC9, SIL1, SIPA1, SIPA1L2, SIRPA, SLAIN1, SLAMF1, SLAMF8, SLC12A5, SLC12A7, SLC12A9, SLC16A10, SLC16A7, SLC18B1, SLC19A2, SLC1A4, SLC23A2, SLC24A5, SLC25A1, SLC25A13, SLC25A29, SLC25A35, SLC26A1, SLC26A11, SLC26A2, SLC27A1, SLC29A2, SLC29A4, SLC2A10, SLC2A13, SLC2A4, SLC30A3, SLC31A1, SLC33A2, SLC35E4, SLC37A2, SLC38A6, SLC39A11, SLC39A14, SLC39A6, SLC43A3, SLC44A1, SLC45A2, SLC47A1, SLC49A4, SLC5A10, SLC5A4, SLC67A1, SLC6A12, SLC6A15, SLC6A17, SLC7A2, SLC8A1, SLCO2B1, SLCO5A1, SLTM, SMARCAL1, SMC2, SMC4, SMDT1, SMIM14, SMIM19, SMIM24, SMPD2, SMPDL3B, SMYD3, SNAI2, SNCA, SNTA1, SNUPN, SNX21, SNX25, SNX4, SNX6, SOAT1, SOD3, SORT1, SOX10, SOX6, SPARC, SPATA13, SPATA20, SPATC1, SPC25, SPECC1, SPIRE1, SPMIP4, SPON2, SPOP, SPP1, SPPL2A, SPSB1, SPTAN1, SPTBN1, SRBD1, SRCIN1, SREBF1, SSPN, SSR4, ST3GAL1, ST3GAL2, ST3GAL4, ST3GAL5, ST6GAL1, ST6GALNAC1, ST6GALNAC2, ST6GALNAC3, ST8SIA1, STAM, STARD10, STARD13, STARD5, STAT1, STAT5A, STAT5B, STK32A, STK39, STKLD1, STON1, STOX1, STRADB, STT3B, STUB1, STUM, STX11, STX7, STXBP1, STXBP5, STXBP6, SUCLG2, SULT1C2, SUMF1, SUPT16H, SWAP70, SYAP1, SYNE2, SYNJ1, SYT11, SYT17, SYT5, SYTL2, TACC1, TAF1B, TAMALIN, TANC1, TAOK3, TAP1, TARS3, TBC1D1, TBC1D14, TBC1D2, TBC1D2B, TBC1D5, TBCD, TBCEL, TBCK, TCF25, TCFL5, TCN1, TCN2, TCP11, TDRD7, TECPR2, TECR, TEF, TENT5C, TET1, TEX30, TF, TFEB, TGFB2, TGFBR1, TGFBR2, TGFBR3, THEMIS2, THPO, TIMP3, TKT, TKTL1, TLCD4, TLE1, TLE2, TLE6, TLK1, TLR1, TM4SF1, TMC1, TMCC2, TMCC3, TMED10, TMEFF1, TMEM101, TMEM107, TMEM117, TMEM135, TMEM169, TMEM170B, TMEM178A, TMEM181, TMEM204, TMEM234, TMEM245, TMEM255A, TMEM268, TMEM37, TMEM51, TMEM52, TMEM63C, TMEM86A, TMEM8B, TMEM97, TMOD1, TMT1A, TMX1, TMX4, TNFAIP3, TNFAIP8, TNFRSF14, TNFRSF19, TNFRSF1B, TNFSF4, TNK2, TNS2, TOB1, TOGARAM1, TOP1, TOP1MT, TOP2A, TOP2B, TP53, TP53BP2, TP53INP2, TPCN2, TPGS1, TPM2, TPP1, TPPP, TPX2, TRAK2, TRAPPC13, TRIB2, TRIM24, TRIM32, TRIM62, TRIM63, TRIM66, TRIO, TRIP6, TRMT9B, TRPM1, TRPM3, TRPT1, TRPV2, TRUB2, TSNAXIP1, TSPAN10, TSPAN3, TSPAN6, TSPAN7, TTC16, TTC23L, TTC3, TTC39B, TTC7B, TTC8, TTLL1, TTYH2, TUBB2A, TUBB2B, TUBB3, TUBB4A, TYMS, TYR, TYRO3, TYRP1, UACA, UBA2, UBA7, UBB, UBE2S, UBE2U, UBE2V2, UBR2, UBR4, UBR5, UEVLD, ULBP3, UQCRC2, USP1, USP13, USP32, USP35, USP48, USP6NL, UVSSA, UXS1, VAMP3, VAPA, VAT1, VAV3, VCL, VDAC1, VEPH1, VEZT, VGF, VGLL4, VLDLR, VPS11, VPS13A, VPS13C, VPS26C, VPS35L, VPS41, VPS50, VPS54, VWA1, VWA2, WAS, WASF1, WASHC5, WDR26, WDR91, WFDC1, WIPF1, WIPF3, WIPI1, WNT5A, WWTR1, XPNPEP1, XRCC1, XRCC5, XRN1, XXYLT1, XYLT1, YBX2, YWHAH, YWHAQ, ZAP70, ZBTB22, ZBTB37, ZBTB8A, ZC3H12C, ZC3H6, ZCCHC24, ZCCHC9, ZCRB1, ZDBF2, ZDHHC13, ZDHHC20, ZDHHC4, ZFP36L1, ZFPM1, ZFYVE16, ZFYVE28, ZFYVE9, ZHX2, ZHX3, ZMIZ1, ZMYM3, ZNF106, ZNF318, ZNF365, ZNF366, ZNF438, ZNF48, ZNF518B, ZNF536, ZNF618, ZNF629, ZNF648, ZNF704, ZNF749, ZNF837, ZPLD1
